Paper: PMC10582835
Gene lists read by software from the paper's tables and supplementary files (Rummagene). Names were converted to human gene symbols, whatever the organism studied; row order is not kept.

Column: BLOODA_ADV-2023-009906-mmc2.xlsx-Supplemental_table_3-A_ChIP_qPCR_primers
Caption: Supplemental Tables
Genes (7): BMF BIK NOXA1 BAK1 BCL2L11 BAX BBC3
